Paper: PMC5067226
Source: Rummagene, which extracts columns of genes from supplementary tables. Genes are given as human symbols even where the study used another organism, and not in the table's order.

Column: v1.xml-Table_4-Upregulated_genes
Genes (12): EGR1, EGR3, EPB41L4A, FAIM, FOS, FOSB, GSTK1, PARP12, RPUSD3, TRIB3, ZGRF1, ZNF280D
